Paper: PMC5945650
Source: Rummagene, which extracts columns of genes from supplementary tables. Genes are given as human symbols even where the study used another organism, and not in the table's order.

Column: 41419_2018_Article_565.nxml--Associated_gene_symbol
Caption: We detected 803,869 methylated CpG sites and observed **1**  Top differentially hypomethylated and hypermethylated CpG sitesHCG18ABCB9NEBLCLGNC14orf4SLC34A1C11orf65CSMD3ADRA1AROR2ALBLINC00564ZHX2IREB2GPR45PIBF1LINC00548P2RX7RABGAP1LGCC2HECW2ZBTB16KLC1ADAMTS16EPN2NFKB1SEC63
Genes (24): NEBL, ZHX2, ROR2, HECW2, ZBTB16, CSMD3, ALB, ADAMTS16, SEC63, IRF2BPL, IREB2, CLGN, C11orf65, ADRA1A, GCC2, NFKB1, P2RX7, SLC34A1, PIBF1, GPR45, EPN2, RABGAP1L, KLC1, ABCB9
